Gene lists read by software from the paper's tables and supplementary files (Rummagene). Names were converted to human gene symbols, whatever the organism studied; row order is not kept.

Genes (7): GMPR FETUB EVC2 CTNNA2 DCAF15 GMPR2 CLU
Column: pr5c00694_si_004.pdf-4-COQ8A

Genes (11): KRT75 KRT9 ITGAV KLK2 KRT1 RNASE9 HSF1 KRT2 KRT10 KLK1 KRT18
Column: pr5c00694_si_004.pdf-5-Unnamed_1

Genes (7): TCOF1 YEATS2 PSME1 SUCLG2 TRANK1 TGFBR3 TMEM63A
Column: pr5c00694_si_004.pdf-8-Unnamed_1

Genes (8): ACP2 ASMTL ACR ACRBP ACTB ABCA13 ACTA1 ACRV1
Column: pr5c00694_si_005.pdf-4-Unnamed_1

Genes (7): PYGL FUCA1 ANK2 ALPL ANXA1 AKR1E2 NAGA
Column: pr5c00694_si_005.pdf-7-Unnamed_1

Genes (5): APOA1 ANXA5 AP3B2 ANXA8L1 ANXA6
Column: pr5c00694_si_005.pdf-8-Unnamed_2

Genes (7): DOC2B BRAF CAMKK1 CTNNA2 ATIC BMERB1 ATP2B3
Column: pr5c00694_si_005.pdf-10-Unnamed_2

Genes (9): C4orf50 CTSB CABLES1 CEP112 CLU CEP170B CS CAMP CTSF
Column: pr5c00694_si_005.pdf-11-Unnamed_2

Genes (6): DEPDC5 DCAF15 CUL3 CDK18 CSTB CXCR3
Column: pr5c00694_si_005.pdf-12-Unnamed_2

Genes (8): DOP1A EFCAB7 DYNLL1 EEF1G POLR3B APEX2 CRIPTO RP1L1
Column: pr5c00694_si_005.pdf-13-Unnamed_2

Genes (6): CAPZA2 ELSPBP1 EEF1D EVC2 EHMT2 ERP29
Column: pr5c00694_si_005.pdf-14-Unnamed_2

Genes (7): FNDC1 FHIP1B FANK1 FRMPD3 ALDOA CAPZB FLRT1
Column: pr5c00694_si_005.pdf-15-Unnamed_1

Genes (9): GSN GPX5 GLOD5 GPC2 CANT1 GPI GSTM3 GLDN GSAP
Column: pr5c00694_si_005.pdf-16-Unnamed_1

Genes (8): IMPA2 SPAM1 H2BC26 HECTD4 KIRREL1 HDC RNASE9 IFT25
Column: pr5c00694_si_005.pdf-18-Unnamed_1

Genes (10): IZUMO4 KRT73 KLK2 ASRGL1 IL1A ELL IL24 KRT74 IL33R KLK1
Column: pr5c00694_si_005.pdf-19-Unnamed_1

Genes (5): KRT1 KRT75 LTF KRT10 KRT9
Column: pr5c00694_si_005.pdf-20-Unnamed_2

Genes (6): LAMA4 LCNL1 LDHC LCN2 LIMD1 LCP1
Column: pr5c00694_si_005.pdf-21-Unnamed_2

Genes (7): MDH1 MPI CAPG LYZ MMP9 LYZL1 MDH2
Column: pr5c00694_si_005.pdf-22-Unnamed_1

Genes (10): NRP2 KALRN MPO NAALAD2 NLRP14 PTK2 NIPSNAP1 CDC42BPG NCCRP1 NRXN1
Column: pr5c00694_si_005.pdf-24-Unnamed_2

Genes (7): PRDX1 PRDX4 PEBP4 DHODH PEBP1 PGK1 PREX2
Column: pr5c00694_si_005.pdf-26-Unnamed_1

Genes (8): PGK2 ATP9A PLS3 PDGFB PGAM1 PLA2G4B PGAM2 ENO1
Column: pr5c00694_si_005.pdf-27-Unnamed_2

Genes (5): PABPC4 PLEK PBDC1 KCNQ2 PABPC1L
Column: pr5c00694_si_005.pdf-28-Unnamed_1

Genes (10): PALS2 PDIA6 PRUNE2 S100A8 PDIA3 PUS7L PCDH17 PCDHB1 WNT7A S100A9
Column: pr5c00694_si_005.pdf-32-Unnamed_1

Genes (9): RUFY1 RPL24 RNF213 ROPN1 ROBO2 ARHGEF19 RYR2 RERGL ARHGDIB
Column: pr5c00694_si_005.pdf-35-Unnamed_1

Genes (6): SERPINB8 SERPINH1 SMYD4 SHANK1 SLC25A24 SERPINB1
Column: pr5c00694_si_005.pdf-37-Unnamed_1

Genes (12): STARD3 SLC49A3 ST13 HSPA9 SOD1 SBNO1 SPACA9 SPEF2 SULT1C3 SPESP1 SPATS2L SPACA3
Column: pr5c00694_si_005.pdf-38-Unnamed_1

Genes (10): TBK1 DHDH TRANK1 TGFBR3 TTN CCT8 TTC16 TFPI2 TENM3 TALDO1
Column: pr5c00694_si_005.pdf-39-Unnamed_2

Genes (5): RPS27A DDI1 UBR4 UBE2D2 ASAP1
Column: pr5c00694_si_005.pdf-40-Unnamed_1

Genes (10): WDR27 ROPN1 RAB11B VPS52 UTRN CD177 YEATS2 VIM UROD YTHDF3
Column: pr5c00694_si_005.pdf-41-Unnamed_1

Genes (6): ZSWIM6 ZNF592 ZPBP ZNF804B ZFP28 ZNF629
Column: pr5c00694_si_005.pdf-42-Unnamed_1

Paper: PMC12888006
